Paper: PMC13795922
Source: Rummagene, which extracts columns of genes from supplementary tables. Genes are given as human symbols even where the study used another organism, and not in the table's order.

Column: v1.xml-Table_12-Gene_symbol
Genes (30): ALG10 ARL9 C1QTNF6 CARD10 CLOCK CYTH4 DCUN1D4 ELFN2 IGFBP7 KDR LRRC66 MFNG NMU PAICS PDCL2 PKP2 POLR2B PPAT RAC2 RASL11B RNASEH2B SCFD2 SGCB SPATA18 SPINK2 SRD5A3 SRP72 SSTR3 SYT10 USP18
